Source: Rummagene, which extracts columns of genes from supplementary tables. Genes are given as human symbols even where the study used another organism, and not in the table's order.

Genes (412): BCL2L1, ACAN, PSCA, MLH1, BEX3, LTO1, CD34, PBX1, WWOX, HOXD13, NUDC, PRDX2, ALPP, ITGA6, AIF1, HLA-A, DIAPH2, WNT2B, SOX7, FGF4, KRT1, MBIP, EEF1D, PITX1, PTGS1, FDFT1, MAPK3, HOXB7, G6PD, EPHB3, UGT2B7, WNT7B, ACTN4, MAD2L1, TAGLN, FAS, HNRNPK, TERF1, GATA6, PRDM2, NBN, TERF2, SFRP2, CDH5, STAT3, NQO1, CTNNB1, BUB1, TGIF1, CDC25B, MMP11, SOD2, UGT1A10, TIMP3, LMNA, RARA, BAGE, YES1, ERBB2, RNF6, MET, CXCR4, FXYD5, CCN2, ACP6, CTNNA1, STOML2, SPP1, EGFR, NEO1, MTA1, TGFBI, WNT10B, KLF4, CDKN2A, NPDC1, FHIT, NDUFB9, GPX3, HSPB1, SOCS1, SOCS3, PTTG1, ALCAM, IL6R, BAX, ESR1, HDAC1, CASK, NMU, SLN, TPM4, CTSL, EPCAM, DLEC1, TCAP, RPL7, PPL, FOS, MMP1, XRCC6, RARB, RXRA, AKR1C1, PIK3CB, NTRK1, MYL2, TYMS, MGMT, HOOK2, ATM, FOSL1, GATA4, RND3, ECRG4, OGG1, ANXA1, SFRP4, MCAM, HOXC8, EFHD2, DAPK1, CCT5, OSR1, S100A10, VCAM1, ADGRG1, VDR, RELN, SKIL, JUN, KDR, RB1, RHOA, MCM4, EREG, HOXA7, SDC1, NFKBIA, TFRC, ANGPTL2, RARRES1, HSPA4, HOXA10, IGFBP3, BCL2, EPHA4, CDH13, CACNA1G, SURF1, IKBKE, MMP10, KIT, HOXC9, PLK1, GDI2, TOP2A, RSRC2, IL36RN, ATF3, CXCL8, HS3ST2, APOD, MDK, CDKN1B, HSD17B4, DRD2, MAL, DNMT3B, TNFRSF6B, PRRX1, MMP9, ERCC3, CLDN4, HPSE, PRRX2, MPO, VCPIP1, ABCC11, CSTB, TGM2, CHFR, KPNA2, PRKDC, PROX1, CENPF, S100A1, GAPDH, PTK2, PTGS2, MUC5AC, VIM, CDH1, IDH1, CALR, CD44, SSX2, NDRG1, IKZF3, XRCC1, SRC, UCHL1, RRAS2, EGR1, TERT, FGFR1, STMN1, PPARG, CLU, DES, ERCC1, PDHX, MYC, CTSD, NR2F2, GATA5, PLAUR, NME1, HOXB9, FOXA1, SMAD4, EBAG9, MKI67, CCND1, LRP1B, EYA4, CADM1, AKAP13, CD82, RHCG, SLC30A7, HOXA13, POLB, RPL28, PIN1, PCNA, CCNE1, NR1H4, HSP90B1, ENO3, EMP1, ACTB, ANXA2, CTTN, MT3, PHB1, PTPN1, MUC6, CCDC110, RPL14, MLH3, LCN2, KRT13, MCC, S100P, ETS1, EFNA1, IRF1, KDM4C, LOXL2, PECAM1, DDR1, NCOA3, ELF3, CCNB1, HYAL2, TGFBR1, CDKN1A, FN1, TMEFF2, BAZ1A, SPOCK1, CRLF1, MYL6, FLT4, CD109, MAPK1, MSH2, MMP14, RUNX3, CAV1, VHL, PIK3CA, NPRL2, ABL1, CTDSP1, BIRC5, COL4A5, GLI1, NFKB1, GRB7, KRAS, IGF1R, CLDN7, CDK2, MAPRE1, ZNF639, HLTF, DSP, KISS1R, IRF2, MUC2, WT1, TIMP2, HGF, RELA, MGAT5, AR, FGFR4, PRDX1, TIMP1, REG1A, NDN, JAG2, RBL2, TP63, EFNB2, DYRK2, APC, MUC4, NDC80, ODC1, IL6ST, NUDT6, HOXD9, MECOM, KLF6, DAB2, CTSB, MARCHF8, DGCR8, DFFA, MAP3K3, ING1, SFRP1, COL4A6, GAPDHS, ERCC2, PTPRC, PPP1R1B, AXL, GRIN2B, RAB11A, XRCC5, SLCO6A1, NOS2, ETS2, BAD, PTEN, DNMT1, PDGFB, HIC1, MMP2, EZR, IGF2, RAF1, TGFB1, TGFA, PCDH10, TPM1, HOXA9, EPHA2, TNFSF10, HLA-C, HOXC4, HIF1A, CCL5, PDS5B, CDX1, CDKN2B, PAX9, TPM2, BMP6, UGT1A8, MUC1, TACSTD2, NR2F1, CKS2, FSCN1, ID1, ANGPTL1, APBA1, FGF3, KLF5, HOXD10, WNT9A, TWIST1, FRAT1, PTPN21, AKR1C2, SFN, AURKA, MDM2, VEGFA, TP53, PABPC1, ALOX5AP, LAMC2, LAMA1, FLT1, VSNL1, PDX1, TUBB, TGM3, RARG, STARD3, SBNO1, MTAP, MUC5B, ADAMTS9, NKD2, SRP54
Column: 1752-0509-6-135-S1.xls-W_ERE_EXP-ESCC_genes_with_predicted_EREs_in_their_promoters_and_known_to_be_responsive_to_estrogen_class_C1
Caption: The 4**1**  Additional file 1ESCC genes categorized based on ERE predictions and experimental evidence of estrogen responsiveness. Appendix I.xls contains all the 418 ESCC genes tabulated based on ERE predictions and experimental evidence of estrogen responsiveness  Click here for file

Genes (32): CDC25B, SBNO1, FHIT, WNT7B, LOXL2, CRLF1, TGM2, DNMT1, BMP6, SRP54, RAB11A, DSP, CALR, AKAP13, MUC4, EPHA2, MMP2, RELA, MUC2, PRDM2, VIM, NFKB1, ACTN4, HIC1, GPX3, CSTB, FGFR4, MUC5B, TIMP2, ADGRG1, MDM2, XRCC5
Column: 1752-0509-6-135-S7.xls-rankedC2_by_cTFBS_2-Ranked_list_of_putative_estrogen_responsive_ESCC_genes
Caption: We found 38 TFs that interact with ER via 13**7**  Additional file 7Ranked list of putative estrogen responsive ESCC genes. Appendix VII.xls contains a ranked list of putative estrogen response ESCC genes based on the number of cTFBSs mapped the promoter  Click here for file

Paper: PMC3495646
